Paper: PMC3851760
Gene lists read by software from the paper's tables and supplementary files (Rummagene). Names were converted to human gene symbols, whatever the organism studied; row order is not kept.

Column: pone.0080941.s006.docx-0-Gene
Caption: genome-wide significance. Previously reported polymorphisms associated with total serum IgE levels are shown in **Table S3**  Previously reported polymorphisms significantly associated with total serum IgE.(DOCX)  Click here for additional data file
Genes (32): ACKR1 ADAM33 ADRB2 CCL11 CD14 CMA1 CTLA4 FCER1A FLG GSTP1 HLA-A HLA-C HLA-DQA2 HLA-DQB1 HLA-DRB1 HLA-G IFNG IL10 IL13 IL4 IL4R LTA MS4A2 NOD2 NOS1 NPSR1 RAD50 SOBP STAT6 TBX18 TLR2 TNF
